Paper: PMC3581512
Source: Rummagene, which extracts columns of genes from supplementary tables. Genes are given as human symbols even where the study used another organism, and not in the table's order.

Column: pone.0057662.pdf-1-Gene
Genes (24): PON3, CAPS, JDP2, PALLD, DSTN, BCHE, GPC3, HNRNPH1, SLC1A2, ABCC11, KYAT1, MPND, GATM, CYP2E1, GAPDH, B2M, APOA1, GDF15, RPS19, RPS5, SERPINA7, HAMP, KIFC2, MPC2

Column: pone.0057662.pdf-3-ACBP
Genes (6): WEE1, GPC3, PALLD, KYAT1, HAMP, VCAM1
